Paper: PMC10276154
Gene lists read by software from the paper's tables and supplementary files (Rummagene). Names were converted to human gene symbols, whatever the organism studied; row order is not kept.

Column: main.pdf-10-Unnamed_6
Genes (5): AAK1, CHEK2, FER, GAK, IRAK1
